Paper: PMC10354225
Gene lists read by software from the paper's tables and supplementary files (Rummagene). Names were converted to human gene symbols, whatever the organism studied; row order is not kept.

Column: 41598_2023_Article_38889.pdf-0-Marker
Genes (5): CD8A, CD4, CD14, NCAM1, CD19
